Gene lists read by software from the paper's tables and supplementary files (Rummagene). Names were converted to human gene symbols, whatever the organism studied; row order is not kept.

Genes (522): ABCF2, ACTL6A, ACTR3, ADGRL1, ADISSP, AKR1B10, AKR1C2, ALYREF, ANKRD2, ANLN, ANP32E, ARHGAP11A, ARHGEF39, ARL4C, ARL6IP6, ASH1L, ASPHD2, ASPM, ASPNAT, ATAD2, ATAD5, ATP5MC1, ATP6V0A2, AUNIP, AURKA, AURKB, B4GALNT4, BCL9L, BIRC5, BLM, BLMH, BOLA3, BOP1, BRCA1, BRI3BP, BRIP1, BTBD2, BUB1, BUB1B, C12orf57, C1QBP, C1orf21, C21orf58, C4orf46, C6orf141, CA9, CACNA1G, CAPZA1, CBLN2, CBS, CCBE1, CCDC34, CCDC80, CCDC85B, CCNA2, CCNB1, CCNB2, CCNE2, CCNF, CCT5, CD320, CDC20, CDC25C, CDC45, CDC6, CDCA2, CDCA3, CDCA5, CDCA7L, CDCA8, CDH2, CDH4, CDK1, CDKN2C, CDKN3, CDT1, CEACAM6, CEND1, CENPA, CENPE, CENPF, CENPI, CENPM, CENPN, CENPO, CENPU, CEP55, CEP78, CFAP97, CHAC2, CHAF1A, CHAF1B, CHEK1, CHKA, CIP2A, CIT, CKAP2, CKAP2L, CKS1B, CKS2, CLK3, CLSPN, CNOT9, COL12A1, COL26A1, COQ9, CPLX2, CPT1A, CRLF3, CSE1L, CXCL12, DARS2, DAZAP1, DBF4, DCAF15, DCDC1, DCDC2, DCP1A, DDT, DDX39A, DEGS2, DEPDC1, DEPDC1B, DHFR, DHRS2, DIAPH3, DIMT1, DKC1, DLC1, DLGAP5, DNA2, DOCK2, DSCC1, DTYMK, DUT, E2F1, E2F2, E2F8, ECHS1, ECT2, EDN1, EEPD1, EID2, EIF4A2, ELAVL1, ELMO1, EMC8, ERCC6L, ERVMER34-1, ESCO2, ESPL1, ETS2, EXO1, EXOSC2, EXOSC8, EXOSC9, EZH2, FADS3, FAF2, FAM111B, FAM216A, FANCA, FANCG, FANCI, FBL, FBXO5, FEM1A, FEN1, FIGNL1, FITM2, FLOT1, FOXM1, FRAS1, FTSJ3, FZD6, FZD8, G2E3, GADD45B, GAS2L3, GEMIN4, GFRA1, GFRA2, GINS1, GINS2, GLB1L2, GLRX, GLTP, GMNN, GPI, GPRIN2, GPSM2, GRK2, GTSE1, H2AX, H2AZ1, HABP2, HADH, HCCS, HELLS, HJURP, HMGB1, HMGB2, HMGB3, HMMR, HNRNPAB, HOMER2, HR, HRAS, HSPA1A, HSPD1, HSPE1, HSPH1, HTATSF1, HYLS1, IMPDH2, INCENP, INHBB, INPP4B, IPO4, ITGB6, IVNS1ABP, KAZN, KCNH1, KCNS3, KCTD12, KDM1B, KIF11, KIF14, KIF15, KIF18A, KIF18B, KIF20A, KIF20B, KIF22, KIF23, KIF2C, KIF4A, KIFC1, KIRREL3, KNL1, KNSTRN, KPNA2, KPNB1, KSR2, LACTB2, LANCL1, LCE3D, LHPP, LIG1, LIMCH1, LMNB1, LMNB2, LRP12, LRRC8C, LSR, LYPD1, MAD2L1, MAL2, MALL, MAPKAP1, MCM10, MCM2, MCM4, MCM5, MCM6, MCM7, MCM8, MDGA1, MEIOC, MELK, MGAM, MIS18BP1, MKI67, MLLT6, MND1, MNX1, MRPL12, MRPL44, MRPL45, MRPS26, MT1X, MTFR2, MTHFD2, MXD3, MYBL2, NABP2, NBN, NCAPD2, NCAPD3, NCAPG, NCAPG2, NCAPH, NCOA7, NDC80, NDUFS6, NEDD1, NEIL3, NEK2, NEURL1B, NFIA, NFIB, NOP56, NPM1, NPM3, NPRL3, NQO1, NRARP, NT5M, NTAQ1, NTRK3, NUBP1, NUCLEOLIN, NUDT1, NUF2, NUP155, NUP85, NUPR1, NUSAP1, NXPH4, OIP5, OR51E1, ORC1, ORC6, OSGEP, PAGR1, PALD1, PARN, PARP1, PARPBP, PATJ, PAXIP1, PBK, PCDH10, PCDH9, PCK2, PCLAF, PDE11A, PDE12, PDK2, PDK3, PEMT, PEPD, PFDN2, PHB2, PHGDH, PIF1, PIGF, PIMREG, PKMYT1, PKN3, PLCB3, PLGRKT, PLK1, PLK4, POLA2, POLD1, POLE2, POLQ, POLR1G, POLR2F, POMZP3, PPIH, PPP1R9B, PRC1, PRMT1, PRPF40B, PRR11, PSAT1, PSMC3IP, PSPH, PTCH1, PTER, PTGES3, PTMA, PTMS, PTPN18, PTTG1, PVR, RAB11FIP4, RAB32, RACGAP1, RAD54L, RADIL, RANBP1, RASGRP1, RBL1, RCC1, RECQL4, REEP4, RFC3, RFC4, RFLNB, RFT1, RMI1, RPA3, RPL22L1, RPS17, RPS8, RRM2, RTTN, S1PR3, SACK1D, SAPCD2, SCN9A, SCNN1G, SDHAF1, SEMA6B, SENP1, SF3B3, SGO1, SGO2, SHCBP1, SHMT2, SIPA1L2, SIPA1L3, SKA1, SKA3, SLBP, SLC17A3, SLC1A4, SLC25A10, SLC25A30, SLC25A39, SLC26A2, SLC33A2, SLC3A1, SLC44A1, SLC6A15, SLC6A9, SLC7A1, SLC7A11, SLITRK6, SMC2, SMC4, SNRNP25, SNRPA, SNRPD1, SNRPG, SPAG5, SPC24, SPC25, SPECC1L, SPTBN2, SRM, SSRP1, ST6GAL2, STIL, STOML2, SULT2B1, SUSD2, SUV39H1, TACC3, TAFA5, TAMM41, TBCD, TBX18, TCF19, TCF3, TEAD2, TEDC1, TERT, TFAP2A, TFDP1, THAP12, THAP4, THOC5, TICRR, TIMELESS, TIMM10, TIPIN, TK1, TKFC, TM4SF20, TM9SF4, TMPO, TONSL, TOP2A, TOR3A, TP53, TPX2, TRAM1, TRIM44, TRMT112, TROAP, TSEN2, TTK, TTLL12, TUBB, TUBG1, TXN, U2AF1, UBE2C, UBE2S, UBE2T, UBTF, UCHL5, UGT1A9, UHRF1, UNG, UNKL, UQCC3, USB1, USF2, USP1, USP5, VCAN, VCP, WASF2, WDHD1, WDR4, WDR62, WDR76, WIPF1, WRNIP1, XPO7, XPOT, XRCC2, XRCC3, XYLT1, ZMYND19, ZNF618, ZWILCH
Column: 41467_2025_57556_MOESM3_ESM.xlsx-Down_Gene_List-Unnamed_2

Genes (382): ABCA1, ABCC5, ABHD4, ACSL5, ACTA2, ADAMTS15, ADAMTS7, AKAP13, AMMECR1, APOE, AQP1, AQP3, ARHGEF3, ARID3A, ARID3B, ARID5B, ARMCX3, ARPC3, ARRB1, ARSI, ATL1, ATOH8, ATOSB, ATXN1, ATXN7L3B, B3GNT5, B3GNT7, BACE1, BACH1, BAIAP2, BBC3, BCL2L13, BCL6, BCORL1, BDKRB2, BEAN1, BEND6, BEST3, BFSP1, BIN1, BLVRB, BMF, BRINP2, BSDC1, BTG2, C20orf141, CACNG6, CACUL1, CALCOCO1, CAND2, CAPN5, CARD6, CASP3, CASP7, CATSPER1, CBLB, CCDC198, CCNG1, CCPG1, CD274, CD83, CDC42EP2, CDHR4, CDIP1, CDK18, CDK6, CDKN1A, CEMIP, CHD7, CHGB, CHPF, CIRSR, CLDN4, CLIP4, CMTM3, COL22A1, COL6A1, COL6A2, COXFA4L3, CPEB3, CPEB4, CRABP2, CRB2, CREB3L1, CRELD1, CRISPLD2, CRY2, CSDC2, CSNK1G1, CST1, CST2, CTSA, CTSD, CXADR, CYP3A5, DAAM1, DAB2, DCP2, DCUN1D3, DDAH1, DENND3, DEPP1, DHRS9, DISP2, DKK3, DLGAP4, DNAAF11, DNAAF19, DNAI1, DNAJB5, DNAJB9, DNHD1, DPY19L3, DSC2, DUSP22, DUSP5, EBI3, ECM1, EDEM3, EFNB1, EHD1, EIF4E2, EIF4EBP2, ELAPOR1, EMP1, ENG, ENTPD7, EPAS1, EPB41L4B, ERAP2, EREG, F11R, F2RL2, FA2H, FAM219A, FAM234B, FBLN2, FBXO10, FCHO2, FETUB, FGF1, FICD, FLNC, FNDC3A, FOS, FOXL2NB, FOXO1, FRMD5, FST, GABARAPL1, GALNT12, GALNT5, GCC2, GEM, GFPT2, GID4, GINM1, GIPR, GOLGA7B, GPER1, GPRC5C, GRAMD2B, GREB1, GRN, GXYLT1, H2BC12, HBEGF, HBP1, HDAC5, HOXA1, HRH1, HSPB8, HVCN1, IFITM10, IGDCC4, IGF2R, IGFBP1, IGFBP6, IL1RAP, IL27RA, IL31RA, IL4I1, IL4R, IRAK2, IRF1, ITGAX, KCNF1, KCNH3, KCNK1, KCNK3, KCNK6, KCTD2, KCTD20, KIAA0513, KIAA1217, KIRREL2, KLF2, KLF3, KLHDC8B, KLHL4, KLLN, KLRC2, LAMA3, LAMB2, LAMB3, LAT2, LETM2, LGALS3, LIMK1, LIN28B, LMBR1L, LMCD1, LOXL4, LTBP1, LYST, LZTFL1, MAB21L3, MAFF, MAMLD1, MAP7D2, MAPK6, MAST4, MCFD2, MCL1, MDK, MDM2, MEAK7, MED15, MELTF, MICALL1, MIMS2, MINDY2, MLLT11, MMP19, MOSPD1, MR1, MSLN, MYO1A, NABP1, NACAD, NCEH1, NCKAP5L, NECTIN4, NES, NHLRC3, NHSL2, NIPAL3, NPEPPS, NTN4, NYNRIN, OBSCN, OBSL1, OLFML2A, OLFML3, OPHN1, OSBP2, OSTC, OXTR, PAEP, PAM, PAPLN, PCTP, PDK4, PEX11B, PHYHIP, PKD1L2, PLA2G15, PLAT, PLAUR, PLCL2, PLEK2, PLEKHA1, PLEKHG5, PLEKHO2, PLIN3, PPFIBP2, PPP1R18, PRDM11, PRKCE, PRR29, PTGS1, PTP4A3, PTPRM, PTPRN, QPRT, RAB27B, RAB31, RAB3B, RALB, RASA2, RDH10, RECK, RHOU, RICTOR, RIMS3, RNASEL, SCG3, SDC4, SECISBP2, SEMA3B, SEMA7A, SERPINF1, SERPING1, SERPINH1, SESN1, SESN2, SFXN3, SH3BGRL2, SH3TC1, SHROOM2, SLC25A45, SLC2A12, SLC35D2, SLC35G2, SLC52A1, SLC6A17, SLC9A7, SLFN5, SMOC1, SMPD1, SMURF1, SNCG, SNN, SOX9, SPARC, SPRY4, SPTBN5, SRPX2, SSH2, ST3GAL2, STARD10, STMN3, STX12, STX3, STX6, SUCO, SUSD1, SVIL, SYNJ2BP, SYT17, TAMALIN, TCF21, TCN2, TFPI, TGFBR2, TGFBR3, TIMP2, TIPE3, TM4SF1, TM4SF18, TMBIM6, TMCC3, TMEM150C, TMOD1, TNFRSF1B, TNFRSF9, TNFSF9, TOR2A, TP53INP1, TP53INP2, TPPP3, TRAPPC14, TRIB1, TRIM54, TRIM8, TSC22D3, TSPAN6, TSPAN9, TTC9, TUBB2B, UGCG, UNC13A, VANGL2, VSIR, VWA7, YAP1, YPEL3, ZBTB46, ZCCHC24, ZFP36L1, ZFYVE1, ZFYVE26
Column: 41467_2025_57556_MOESM3_ESM.xlsx-Up_Gene_List-gene

Paper: PMC11883000
